Paper: PMC11473379
Gene lists read by software from the paper's tables and supplementary files (Rummagene). Names were converted to human gene symbols, whatever the organism studied; row order is not kept.

Column: fneur-15-1467307.nxml-Table_1-Patient; fneur-15-1467307.nxml-Table_3-Patient_id
Genes (4): EXOSC10 EXOSC2 EXOSC8 EXOSC9
